Source: Rummagene, which extracts columns of genes from supplementary tables. Genes are given as human symbols even where the study used another organism, and not in the table's order.

Genes (41): SCO2, RTL6, CLN3, RORC, MAF1, ANKK1, UGDH, ACVR1B, SLC52A2, BCL7A, SULT1A1, SLC38A12, GSS, MEA1, PPP1R16A, POGZ, UBXN4, CYP2D6, CTSG, EHBP1, ZDHHC9, STIM1, CNTLN, RNF215, UFC1, ZNF397, PSMC1, CSNK1D, FAM110A, DLG4, NKX3-1, SPHK2, ENOX1, PRAF2, VAMP3, BBS9, CDC16, SEZ6, LRRC61, MMGT1, CCDC47
Column: cddis2013211x6.pdf-274-TOR1B
Caption: Click here for additional data file

Genes (42): TTC12, TIMM9, MAP3K8, TAS2R9, CBLB, SKI, DDT, ZC3H11A, ZFPM2, TAPBP, CLK3, FAM131A, HGSNAT, PHLDB2, CPNE1, VPS18, TNS1, ZNRF1, ISCA2, WRNIP1, NUDT19, PIPOX, VPS8, BCAM, SLC35E4, EIF4A3, RHBG, FADS1, BICD1, RHOV, KAT6A, DPF3, SPG21, ADAT1, ZNF652, CECR2, HIPK1, FGFR1, NSD1, TMEM11, KIAA0930, OLIG3
Column: cddis2013211x6.pdf-275-LOC647813
Caption: Click here for additional data file

Genes (34): SLC30A1, RFX1, COG2, USP48, NHLH2, LRRC32, OSBPL10, KDM5B, TDG, OGFOD1, GRPR, EMID1, ENC1, ESYT1, EFCAB12, RNF121, E2F7, RAB34, ETV5, OR5V1, ATP6V1C2, MTFR1, STAT5A, MIF, LIMK2, LRP4, VIPAS39, FCHSD1, TBX3, NFE2L1, DIMT1, RAB5C, RHBDF2, MSRB3
Column: cddis2013211x6.pdf-276-FLJ32214
Caption: Click here for additional data file

Genes (37): CYB561, ZNF646, FXYD2, TOX3, PPCDC, ZMAT5, DNAJC10, SLC25A28, TFRC, AP1G2, SH2D5, PTTG1IP, CILP2, ZNF776, POGLUT1, CACNA1F, CCNP, IKBKB, FBXL13, STAC3, RAB2B, PCGF3, CDKN1C, KIDINS220, MXRA7, RIMS4, CHAC1, FFAR1, CLEC2D, TTLL5, EXOC7, CHFR, CSAD, XRN2, RTBDN, ZFAND3, INIP
Column: cddis2013211x6.pdf-277-AK001118
Caption: Click here for additional data file

Genes (38): APBA3, FEV, MXRA7, EXOSC5, FSCN2, DENND1A, LRRC75B, LIPA, ARHGAP24, LYPD5, SLC2A9, RNF167, TAF3, CUEDC2, TRAPPC1, DSCC1, SIPA1L1, NSDHL, MIX23, PPP1CC, NLGN2, PPP6C, GSX1, STARD4, RNF121, CPLANE2, GNA11, ACP2, PCDH7, MAP4K1, SDF4, FMR1, KXD1, RBL1, PPP4R3A, NIBAN3, TG, SOCS2
Column: cddis2013211x6.pdf-278-LMAN2L
Caption: Click here for additional data file

Genes (41): ZNF511, AFF4, BMPER, WDR24, POR, HHIPL1, SYT5, LSR, PRIM2, NDUFA6, DUSP15, BUD23, UQCC1, C22orf23, MASP2, METTL21A, ILRUN, SHROOM1, WNK4, MARK2, PSD3, PCNX3, NAPA, NSD1, SPCS1, PFN1, SLC50A1, MGAT4B, SNX21, MBOAT7, ZNF575, NFATC3, EDEM1, PLEKHG6, GSR, UGCG, CENPB, FAM43A, ALPK1, DIAPH1, GMCL1
Column: cddis2013211x6.pdf-279-ZP1
Caption: Click here for additional data file

Genes (42): PPP2R5A, RPS15, TIMP3, PIP4K2A, LRRC8A, ZBTB24, WNT5A, CUL1, MLEC, CDKN2A, TUBB2A, PHF2, LDB2, EMX1, ELOB, SRPX, CCDC191, MPRIP, SULT4A1, FAM241A, RHBDD3, MMAB, DNMT3B, RPL21, YY1, FOXO3, ZBTB38, SIRAL2, SNF8, TMEM35A, C3orf22, RAPGEF1, FAM131B, EPS8, PHF23, KISS1R, RPL28, GALNT2, CLEC4M, TRIB2, KANSL2, POGLUT1
Column: cddis2013211x6.pdf-280-AMH
Caption: Click here for additional data file

Genes (41): RPS19, NRBP2, PGBD2, RPP40, CORO1B, NSD3, ATG4B, PLGRKT, TNS1, UBE2D2, SULF1, RBMX2, NAPSA, SIX1, PSMA2, MME, RTL9, PLA2G4D, ANKLE2, KCNE5, KRAS, CDH2, HNRNPR, USE1, GNA11, RPL12, RNF135, PRDX5, TRIP6, GDF10, FBXO42, CHMP1A, DIDO1, CA5B, RFNG, PSMB2, HOXB7, INF2, CLPB, KRT33A, NME6
Column: cddis2013211x6.pdf-281-TRIM13
Caption: Click here for additional data file

Genes (44): RPL19, SLC25A26, PRRC1, LSM4, NOLC1, INO80, ATP5MJ, PSKH1, SLC15A4, COX5A, STAR, CIAO1, RPS14, CLASRP, RNF25, ANAPC5, SLC35B1, HCRT, ZNF394, MEAK7, HCN4, NSUN5, ACAP3, PMS2, EIF3M, CEBPD, APBB3, DMAC2L, PTPRF, CCT4, ZNRF1, RTN4R, WDR70, CDH18, RPL8, DNAJB12, RPL7L1, RPS25, RPL37, FIG4, NDUFV2, FBN2, RPL35A, ANKRD39
Column: cddis2013211x6.pdf-282-TNXB
Caption: Click here for additional data file

Genes (49): LSM14A, TALDO1, L3MBTL1, ANAPC11, WASHC2C, SRSF1, PDCD5, NME2, PCSK1N, ZNF385A, TRPM7, UPP1, ELP6, EIF1, ZNF429, GCC1, CTSD, PPP3CB, TAF9, GLRX3, MYADM, TAPT1, MTCL1, COG2, CD99, CPT1A, RPUSD1, AGPS, SH3PXD2A, SLC25A12, TIMM29, MRPS23, TRAPPC6A, ADAMTSL5, H3-3A, DBR1, RMDN3, VPS28, WDR19, ACTR8, HSPB2, SH3BP2, GPHRA, MSRB1, BAG3, SNAPC2, ZNF92, C3orf52, PSMB3
Column: cddis2013211x6.pdf-283-TNRC6B
Caption: Click here for additional data file

Genes (43): SELENOM, GSE1, IL17B, GOLPH3, TXLNG, ZNF329, NAPSA, SMS, COPZ2, UBE2D1, TBXAS1, PNMA3, DHRSX, USP32, ZNF141, ME2, OR5A1, PHF20, KCNC3, PTGR2, SAYSD1, JRK, CCDC50, PAXBP1, FASTKD2, CYP4V2, ACOT2, IGFBPL1, DNAAF2, PPHLN1, PEA15, NDRG3, RAB29, NDUFA7, ADO, CDKN1A, COMTD1, HAP1, ADAP1, PPP6R3, PSEN2, NKAPD1, SHD
Column: cddis2013211x6.pdf-284-FRS2
Caption: Click here for additional data file

Genes (41): RAB10, TRMT6, ZNF658, SHQ1, USP15, STK17A, TRIM34, AOPEP, GPBP1, PRP4K, MUSK, RNF212, PKD1L2, NPY, GPR3, HNRNPA3, DACT3, STX6, MMP1, TLL2, VSIG2, RTN3, KRTAP2-4, MPC1, RASIP1, SLC2A11, PITPNC1, HMGN4, SCAF8, AGGF1, USP12, SPATA18, DCK, CIB3, RGS19, LDB3, C4BPA, PTTG1IP, SDC1, C2CD5, MT-ND6
Column: cddis2013211x6.pdf-285-ANKRD50
Caption: Click here for additional data file

Genes (41): KIF27, NDUFA1, TSPYL4, CYP27A1, LAPTM4B, CCDC90B, PRKD3, STAM2, SDHD, DIPK2A, SUMO2, IFNGR1, RGL1, GTPBP4, CLINT1, KATNA1, ZSCAN26, TLE5, FAM222B, EMILIN1, PPCDC, PFDN1, PLAC8, PAN3, SLC7A8, AFF1, TSC1, DYRK3, IMPDH1, GNB4, GOLPH3L, ARMC7, DGAT2, HADHB, USP48, CRYL1, WNT11, MICOS13, YBX1, CD2, RNASEH2C
Column: cddis2013211x6.pdf-286-COX5B
Caption: Click here for additional data file

Genes (46): FBXO31, JAM3, KIAA1328, FOXP1, SETD9, SLC2A6, DHDDS, TMEM38A, MEX3D, UTF1, KDM5B, SYNJ2BP, SON, S100A6, ALDH18A1, DCAF13, IREB2, PDCD6IP, CAPRIN1, NDUFA3, TMBIM4, RNF114, CACNA1B, HSPA6, GDI2, G3BP2, NKIRAS2, SLC39A4, CTRB2, SEPSECS, FHIP2A, RNF115, BTBD6, RNF19A, ALOX12, TRIP12, ACTB, TCP1, TMEM161B, TOLLIP, CCNL1, UBE4A, WIPI2, CWC15, EBAG9, VIM
Column: cddis2013211x6.pdf-287-ACTR1A
Caption: Click here for additional data file

Genes (38): NAGK, LHFPL2, IRAK4, METTL27, CYB5R3, LRIG2, MAP3K6, SFI1, CDX2, MAG, TMEM41A, GATD1, SLAMF9, RITA1, ZNF618, MRFAP1, SOX1, NCBP3, DHFR, HLA-E, MVB12B, BSCL2, PRDX5, SIRPA, B4GALT1, FAM219B, TCEAL7, UBE2R2, RAB7A, COQ2, EBF3, KLC1, KIF7, NACC1, CELF1, MMP19, DIMT1, BEST4
Column: cddis2013211x6.pdf-288-SMC4
Caption: Click here for additional data file

Genes (45): RRAS, SURF4, STK16, TTI2, RHBDL1, XPNPEP3, KIAA2013, RGS3, IKZF4, CLYBL, RNF213, ARHGEF7, MB21D2, CSNK2A2, IRX1, IER5, PPP1R3F, MAP1A, GPRASP1, PLEKHO1, LYSMD4, GRB2, TMEM259, PRRT1, MRFAP1L1, ADIRF, RIC8A, ZNF544, CHAT, ANKFY1, APLP2, TACC1, ITSN1, KLF11, MAP3K7CL, ZBTB25, CKB, MROH6, RRN3, AFAP1, RHOU, TMEM33, KAZALD1, RDH13, GALNT6
Column: cddis2013211x6.pdf-289-AK001432
Caption: Click here for additional data file

Genes (47): DENND2C, HOXC5, CDK5R2, GRIK5, AHDC1, ZNHIT2, NBPF14, SLC31A1, REL, ARF5, SLC28A3, CACNA1E, ZNF132, STK38, EBF1, PIF1, FBXL18, SARDH, PCNA, ZNF93, CORT, PKD1, NCDN, ARHGAP33, PEF1, SOWAHC, PIGX, ALKBH5, SPIB, SLC12A7, NAAA, ZSCAN18, LPXN, FGFR3, CSH1, SDF2L1, ELFN2, GPR161, PAQR5, DDRGK1, PFKP, SLC20A1, NFATC3, BMS1, GPD1, NAPRT, GSTZ1
Column: cddis2013211x6.pdf-290-AK001829
Caption: Click here for additional data file

Genes (37): JAK3, MMP25, SPOCD1, ZFP64, FAU, PAX5, OSCAR, C1orf167, CHCHD6, MIER2, ZNF446, DDX17, TRIM62, PRIMA1, RTF2, PPP1R12C, ATOSB, SLC31A1, PTPN2, YAE1, CDSN, CEP68, POMZP3, ZNRF1, MVP, TBC1D10A, WFDC10B, ATXN2, LOC389831, ST7L, RBM8A, UBAC1, TECPR2, NPM1, PARN, ADD1, ZNF426
Column: cddis2013211x6.pdf-291-MYO1E
Caption: Click here for additional data file

Genes (40): NAMPT, MIS12, TMCO4, POLG2, SNAPC5, XYLT2, PCDH9, ANO8, SUCLG1, ZBTB3, RAB43, CRK, PTGFRN, SMARCC1, STK38, STAM2, CHEK1, STT3A, ST7, BRAF, TCEAL7, GABRP, DDIT4L, BAZ2A, LGR4, DIRAS1, EFNB1, JADE2, SPRR1A, ABCC5, PEX1, CCDC177, MAP2K7, MRPS6, PSME3, FRS3, TP53TG3, PSPN, KARS1, GDF10
Column: cddis2013211x6.pdf-292-ENST00000333131
Caption: Click here for additional data file

Genes (39): TRIR, EIF3M, GPR150, SFMBT1, VPS26C, AP3S2, SNIP1, CRTAP, BMS1, AP1G1, SPDEF, BTF3, NRXN3, AGO1, LRRC51, OLFML2B, TBC1D20, ROBO3, RANGRF, TRNAU1AP, TOP6BL, CCDC174, AK2, S100A11, EFHD2, PNRC1, TYW1, FAHD2A, FAM32A, NPTX1, CCT5, MLX, RIN2, ZSCAN32, HOXA10, ZBTB7B, MAGI2, DECR1, PARS2
Column: cddis2013211x6.pdf-293-BQ015182
Caption: Click here for additional data file

Genes (44): ZKSCAN5, N4BP2, CNOT9, RPL41, TMX4, ADRM1, PEX19, ZC3H14, KRTAP19-1, BRD2, MAP7D1, GCC1, COA4, RPS28, MSN, SLC7A14, EMC6, MEAF6, SMIM7, APEX1, MTF1, RGP1, GNB1, COPE, ACBD6, HS2ST1, POMZP3, PRNP, LRRC42, GOT2, RSL24D1, SLC29A3, LSS, PYCR3, ATG9A, NDUFAF7, SF3A3, MED19, COMMD5, PSENEN, TRIR, ALPP, INTS9, ZFP64
Column: cddis2013211x6.pdf-294-NAGPA
Caption: Click here for additional data file

Genes (41): ADSS1, CCDC93, PKP4, LTBP4, SERPINB7, TMEM151A, SPDL1, ZC2HC1C, WASF1, GPBP1L1, PRKG1, MSX1, SSR1, TMEM14A, ANGEL2, CAPN13, TRIM34, MRPL1, SLC71A2, CCDC167, ATP10D, ALAD, ZMYND10, HSPA13, QKI, NIPSNAP2, PELI2, APC2, URI1, ZNF205, WDR20, MTSS2, SENP7, MFN1, NAA15, MTMR11, NEO1, FUT8, WFDC3, GMCL1, SOX13
Column: cddis2013211x6.pdf-295-DGAT1
Caption: Click here for additional data file

Genes (39): FRRS1L, RNF146, AP4E1, XPR1, HSPE1, LRRC23, SLC38A4, CLEC2B, PRADC1, PHF20, TTC9, HNRNPA3, CCDC43, CILK1, KRABD5, RTN3, TCF12, FCRLA, ALKBH6, ZNF75D, KLF15, VCY, PCP4L1, PPIC, SEC22A, YTHDF2, SDC3, MYO9A, CEACAM3, CCDC50, ABAT, TMT1A, OGFRL1, SCAF8, CRB3, RUFY1, SUMO2, ELF1, ATP6V0B
Column: cddis2013211x6.pdf-296-ATF2
Caption: Click here for additional data file

Genes (42): VAMP2, SLC36A4, ANTKMT, PTGFR, TCL1A, FOLR1, RSL1D1, NDFIP1, GDNF, SLC49A3, DNAJB6, RETREG2, SAMD11, BORCS6, WDR3, BZW1, FAM168A, AVIL, GABBR2, CEP170B, RIPK2, FASTKD3, RIPOR2, ZNF618, SLC16A11, GARRE1, NDUFB7, DDB2, SUB1, ITPR1, SSTR1, PXMP4, GM2A, MYNN, TDRD10, AJUBA, SUDS3, DOK6, GTPBP10, SLC7A11, MRPL20, DDR1
Column: cddis2013211x6.pdf-297-FKBP1A
Caption: Click here for additional data file

Genes (44): MGAT2, PTGER3, UPF1, TNRC6B, PTGFR, LAT2, GSTM4, DNAJA1, CCN5, FTH1, GNB5, AKR7L, NDUFB9, MYO1D, CCDC32, ATP5MG, NT5DC1, TBCA, ZCCHC7, SLC35B4, MAP4K4, TERF2, TARDBP, NDUFA11, ZBTB34, TRIO, QDPR, KCTD6, HRK, TMED4, PLA2G4B, SP140, GDAP2, COX8A, NOL10, UBR1, MKRN2, MFN2, ARL16, PPP2R3B, ZKSCAN3, SYPL1, TOR1AIP1, TMEM248
Column: cddis2013211x6.pdf-298-TMEM70
Caption: Click here for additional data file

Genes (42): HLA-A, ZC3H13, CALR, ACTG1, RHOF, BCAT2, PTK2, PAK2, ABHD17C, NKIRAS2, DAG1, RCN1, IL18BP, GPR45, TIMMDC1, ZNF174, MYO5A, LTO1, RRAGA, GNG13, AKAP8L, SAP18, SPEM2, TAPBP, GRPEL2, FEM1B, CRABP1, LRRC15, PPP1R12B, MAS1L, PUM1, TNNC1, CHD2, FAM110B, SLC23A2, CCL19, CMTR1, RC3H2, TMEM86B, CFAP20, CTSB, KRTAP10-10
Column: cddis2013211x6.pdf-299-TTC19
Caption: Click here for additional data file

Genes (44): DDA1, PBRM1, ALAS1, EVL, COMT, CAV1, GPR25, MAPK8IP3, TUBGCP2, MYO18A, PROKR1, KIF3C, RBBP4, SEC63, MAPKBP1, ZMYND8, DDR2, MPP4, IMMP1L, HMOX1, PPP1CC, MAGEA6, LUM, SNRPD3, ARF5, ALOXE3, NAPG, NNMT, EN2, LAT, GFER, NBPF3, IL6, STX16, NECTIN2, BIVM, TM6SF2, COTL1, RPL21, AHRR, RIPK1, CBLL1, NDOR1, POLR3K
Column: cddis2013211x6.pdf-300-TPRX1
Caption: Click here for additional data file

Genes (44): FN1, PRKCD, ABRACL, ME3, KIAA0930, WIPF1, KLC1, SLF1, TMC8, HOOK2, MRPS18C, MT1E, CLK3, SLC4A11, TXNDC11, MEX3B, ATP11C, GSPT1, FAM20B, JADE2, BTN3A1, ZNF524, SKI, TGM1, TBC1D25, ZBTB45, BRICD5, EIF4ENIF1, NRG1, NYNRIN, PLCG1, TAF8, PLEKHA3, IGBP1, CD302, ADRM1, NDUFA6, ETV1, MAPK1, TSR1, SERPINB2, POLR2D, CRISPLD2, PKD1
Column: cddis2013211x6.pdf-301-CDK5R2
Caption: Click here for additional data file

Genes (37): ETS1, C22orf23, MMS19, CDK5R1, IDS, TRMT2B, POMGNT1, SNX12, CDH22, LDOC1, PRSS53, POLR2I, PCDHGA7, TM9SF1, NR4A1, GLT8D2, CUX1, TMUB1, EVPL, VKORC1L1, WSB2, SIM1, GNRH2, STEAP1, NSMCE3, DCP2, MLLT1, ZNF521, IRAK1BP1, NRL, ZNF665, KLHL26, UGDH, LCE1A, KNSTRN, PRXL2B, PDLIM5
Column: cddis2013211x6.pdf-302-BM929303
Caption: Click here for additional data file

Genes (40): COL1A1, PTMS, DPYSL2, TBCB, CLEC2D, VPS8, GRB10, SNRPB2, ACTN4, FNTB, ZMYM2, SDE2, ZBTB38, SOX21, RPL29, DYM, ASS1, E4F1, DHX58, MRPL45, GBP3, METTL13, SYNE1, ATPAF2, RAB36, ZBTB8A, ZNF512, SMAD7, ATP5F1A, UBE3D, ATG3, PBXIP1, ADAM17, PPP1R14C, RBM17, ST7, YIF1B, PRMT2, GCNT1, FIGNL1
Column: cddis2013211x6.pdf-303-AK055981
Caption: Click here for additional data file

Genes (40): RAB32, RASAL2, POU5F1, SLBP, KCNK15, TRIM2, NCKAP5L, CCDC122, COLEC11, HFE, MKNK1, REV1, KRT76, SERPINE1, CDIN1, ZBTB26, DZANK1, JUND, NOSIP, CABP5, TNFRSF10B, SYTL4, PRICKLE4, SHC1, BCAR1, CAPN10, TBCC, GHRHR, RPF1, KLHDC8B, AP1S1, PRSS12, TRPM4, DCAF7, NAA16, COL27A1, HAPLN1, AMN, DEAF1, ATAD3C
Column: cddis2013211x6.pdf-304-MGC27348
Caption: Click here for additional data file

Genes (40): ADH5, MRPS34, EIF1, MSRB1, NPRL3, ALKBH1, MRPL16, PEX14, DVL1, TMEM150A, ARHGEF10L, TPM3, RBM4B, NT5M, NUB1, NOP16, GGA3, UMOD, PLEKHJ1, MAX, IMMT, RDH11, PTCD3, MRPL42, VHL, GSK3B, PDCD1, SLX4, UQCRC1, TRIM72, CCNL1, PAPOLA, MON1B, RBM8A, SLC67A2, SDR39U1, GADD45GIP1, GFRA2, RBMS3, DCAF7
Column: cddis2013211x6.pdf-305-OR6W1P
Caption: Click here for additional data file

Genes (39): NGLY1, GCSH, TMX2, LAYN, HNRNPK, PIAS1, GTF2H2, DEPTOR, ASIC2, NUDT4, CRYZL1, SNN, CCNJ, LACTB2, ZC3H14, ACTR3, RPAP2, MYO5A, PIGM, CCDC14, GAD1, RFLNB, CNOT2, OTUD7A, MLLT10, UBA52, PABIR2, CAMK1G, RBMS3, ZNF480, SORD, SPOCK2, FAM13A, NPHP4, DUSP8, C21orf91, TMEM183A, NDUFV1, KDM3A
Column: cddis2013211x6.pdf-306-TUFM
Caption: Click here for additional data file

Genes (46): SPNS2, MAN1A2, DTWD1, SMAD4, PHTF1, ASGR2, SLC25A4, KDELR2, PPIF, MYBPC3, KIZ, FNDC4, CRMP1, RPGR, SLC15A4, RPL22, CDKN1A, SARNP, NKX2-1, TMOD3, USP46, OAZ3, ARHGEF12, NIPBL, ALDH2, MSRA, OR11A1, FAM120C, ABLIM1, NME3, KIAA1191, MBOAT2, MAMLD1, GSTO1, IFT88, SEMA4F, AHI1, LARP4, ZDHHC6, SLC52A1, SPAG4, CACNA1G, NR1D2, ARSG, PRR4, AP3M1
Column: cddis2013211x6.pdf-307-RYR1
Caption: Click here for additional data file

Genes (43): RPS24, RRN3, NMNAT2, FAM114A1, ZNF544, FARP2, CD276, BLTP1, LPIN2, CLEC2D, CELSR3, ZNF217, STT3B, NDFIP1, BICRAL, GYG2, SMYD3, ACTR3, CCDC88A, HIGD2A, QTMAN, NECAP1, NSF, KYAT3, SERINC3, RASGEF1C, RHOF, CD59, PANK3, KDM3B, SPRYD7, CLTC, FOXF2, NRXN2, PEX2, PRKCZ, ACSL1, ISCA1, SCD, KRTCAP2, STEEP1, DRD3, SLC25A42
Column: cddis2013211x6.pdf-308-C11orf65
Caption: Click here for additional data file

Genes (43): GRWD1, CTDSPL, NECAP2, CORO6, KCNE4, AOPEP, SCRT1, C1GALT1, FTHL17, TMEM165, STX16, ANO6, BET1L, ITGA4, SBNO1, TMEM126B, PFN2, SERGEF, PLCH2, TNRC6A, GNL3L, SBF2, IFT43, C8orf34, MATN3, HSPA12A, SLC39A9, MAPK8IP1, SSH1, TMEM217, PIP4K2A, CC2D2B, MCEE, BID, WAC, SMU1, CBFA2T2, WASHC5, ESRRG, UAP1, FAM120AOS, HPS6, WNT11
Column: cddis2013211x6.pdf-309-CD633154
Caption: Click here for additional data file

Genes (39): MRPL47, FRMPD4, AKR1B10, MTERF4, F10, TRAM2, PHPT1, HADH, FAM89B, CYB561, SDHD, MMADHC, UACA, COX17, TMEM54, LRRC3, RELL2, MINDY2, KCNMA1, UBQLN1, ZNF257, SMAD2, DISP2, TJP1, LRRC41, FAM135A, PPP2CA, ZNF26, ST13, ATP5ME, TMEM248, ZNF24, CAMTA1, RNF44, HSD17B1, PAPLN, MYL6, FFAR2, MAFA
Column: cddis2013211x6.pdf-310-SUV39H2
Caption: Click here for additional data file

Genes (45): UHRF2, LIAS, MRPS21, CLIP3, SYNCRIP, CKLF, PROCA1, SLC25A38, EFNA4, TIMM21, FOCAD, AK1, NOL7, PIP4K2B, TFG, TXNRD3, AKIP1, NEK9, VPS29, C6orf62, RAB11FIP3, NDUFB7, TRAPPC4, ATOH7, SDHAF4, TXN, CD3E, PHLDA3, SRSF10, FTO, PPP2CB, H2AC17, ZSWIM7, TRIP4, SLC66A2, WDR48, PDXDC1, PBLD, IFITM5, PRR13, PRDX6, MT3, BANP, CEP20, DYNC2I1
Column: cddis2013211x6.pdf-311-SDK1
Caption: Click here for additional data file

Genes (43): ABL1, SCNN1D, ACP4, SLC36A3, B4GALT7, PTCH2, GNAS, SEMA3B, ISG20, TOB2, TMEM127, TAS1R1, CCSAP, C5, CEP97, TMPRSS2, MMP11, PFKFB4, RMND1, ZNF503, PITRM1, COX4I1, SMAD2, OXSR1, SPPL2B, COA3, AHCYL1, TOPBP1, PBX1, ZNF236, NISCH, SPTBN2, UBB, PSIP1, PDCD6, NGRN, SETD7, FADD, ID2, NUDCD1, DBI, NOTUM, BCAP31
Column: cddis2013211x6.pdf-312-TIMP2
Caption: Click here for additional data file

Genes (37): CLMP, MT1A, TEX30, HOXB3, TTL, DDX24, STARD13, SLC22A1, SSTR1, LRRC18, LRRN2, CHGA, SYNJ2, GATA6, JADE1, C6orf89, PREB, TSLIG3A, AFDN, TECR, BAGE, FLNC, PAQR7, SYT2, MOCOS, FMN1, HDAC5, CDC34, COL5A2, MCRIP2, SEC31B, CDC40, GPSM3, ACAD8, CAV3, PFN2, ZC3H7B
Column: cddis2013211x6.pdf-313-INSM1
Caption: Click here for additional data file

Genes (36): AKR7A3, NPEPPS, FKBP4, MC1R, DLAT, CGB2, DIABLO, MTERF4, XPOT, POPDC1, OTUD7A, RGS4, PROCR, SNX9, JAK3, CTH, FICD, BCORL1, C2CD4B, RNF5, NPHP1, MRGPRE, CHID1, TGFBR2, SORL1, HFE, MT1H, NBPF1, CRYBB2, ZNF135, BRI3BP, SIGMAR1, DLG2, ODF2, MDFI, UBE2Q1
Column: cddis2013211x6.pdf-314-MAP3K9
Caption: Click here for additional data file

Genes (36): SLC31A1, SRP72, TREX1, G6PC3, PKD2L2, PFKL, PRPF38A, H2BC5, ARHGAP22, MRGBP, DPH6, NDUFAF5, RPS25, UBL4B, SEC63, CXorf38, SERINC5, HOXC9, ATP6V0D1, HS3ST3B1, PCNX1, GPX4, ALS2CL, AGT, APOC1, NBPF3, NDOR1, HS1BP3, NDUFAB1, BBS5, KMT5A, TBC1D14, KCNJ12, TBCCD1, TLCD1, LYRM2
Column: cddis2013211x6.pdf-315-RPH3AL
Caption: Click here for additional data file

Genes (43): PTP4A1, DDA1, OSR2, MGA, ENHO, WSB2, ZNF93, KLHL17, FGFBP3, PGS1, WWOX, RPL37, MLH1, FBRS, SLC22A14, ORAI1, TSPAN9, SERPINB2, TSC22D1, DACT1, ATP5MC2, DLST, HBA2, IGSF9, MAFG, MYBL1, DIMT1, SUPT6H, TSFM, UBR1, CYB5D1, GGT6, ANGEL1, MIF4GD, FRAS1, DYRK4, NR1D2, AGAP3, MFSD8, PBX2, SCGB1A1, MEFV, LYRM1
Column: cddis2013211x6.pdf-316-ANTXR2
Caption: Click here for additional data file

Genes (41): EIF4E3, PLAGL2, KCNIP3, EXOSC3, ZNF57, TPSG1, PRSS8, C1orf159, TCTN1, DCTN3, SUMO3, ACAD9, RAB31, WDR45B, TCIRG1, CD209, SULT1A2, PCCB, RIN2, BMS1, GSDME, VPS4A, PKP2, OXCT2, PRDM11, TSC22D3, CLIP1, NREP, NCOA5, FAR2, GFUS, TMEM175, ADAM17, MAOA, KIR3DL1, SNRPC, BOLA3, FGF5, SH3RF1, SOAT1, DHRS1
Column: cddis2013211x6.pdf-317-GGT3
Caption: Click here for additional data file

Genes (44): CHST13, TACC2, RPS6KA6, OTOF, TRIM44, HSF1, EEF2K, BFAR, RAB43, NDUFB6, BCKDHB, PEPD, TRAM2, YBX1, EIF3K, TAF9, MRPL39, MEX3C, NVL, PDE4C, PKN2, RETN, HS6ST1, NOL11, MLXIP, SIN3A, MYH10, SLC35B4, SEC11A, COPS4, LAT, LSM8, NPHS1, PSMD4, VIT, GPBP1L1, UBOX5, TMLHE, SEC31A, ZNF331, LGI3, UBE2L3, MYBPH, TIMM8A
Column: cddis2013211x6.pdf-318-TP53I11
Caption: Click here for additional data file

Genes (36): CNRIP1, RAB14, NEU1, BRPF3, CHAT, OFD1, ABCD1, EDC3, STYXL1, PDCD11, ZFAND2B, RPL34, RPS14, MED25, RAB3GAP1, DRD4, DCLRE1C, ZNF440, SLC16A8, RPL38, AKAP17A, WRAP73, CDC42EP5, ARMC9, RNH1, TBC1D31, COG3, IZUMO4, ASTN2, TNKS, PGAP3, FSTL1, PITPNM1, ITGA3, MDH2, NAV2
Column: cddis2013211x6.pdf-319-ATP5D
Caption: Click here for additional data file

Genes (40): MNMIP1, NRP1, PGGT1B, IFIT1, CLDN6, GFPT1, SUMO2, FGF5, RAB15, NIN, CRIP1, CCDC43, NDST2, CNOT6, PSD3, MCMBP, STRADB, LRFN3, ZFAND2B, ALDH7A1, RBM25, SP3, XRCC4, MMD, WASF3, SLC25A35, ZNF354B, EIF4A2, GSTO1, INO80C, CARHSP1, AKR1C3, TRIM35, BMP2K, VIRMA, PLPP6, OR4X2, USP33, SCHIP1, PARD3B
Column: cddis2013211x6.pdf-320-BX648831
Caption: Click here for additional data file

Genes (43): FBXO27, HPS1, PTEN, KIF1A, SPATA33, STK32C, EMC1, NEUROG1, LRRC27, TAGLN, BCCIP, NECTIN3, MRPL32, MCCC2, FLT4, LYAR, LGALSL, SMIM14, TNRC6B, LRRC57, PIP4K2C, NPEPPS, FASTKD2, WASHC2C, ABHD12, TMED3, N4BP1, RPS8, SPEN, GRHL3, WWC2, NUDT5, SMU1, ERICH1, SPRTN, BTN2A2, HSD17B1, DBNDD2, PGPEP1, C20orf141, STXBP5, NOL8, IGF1R
Column: cddis2013211x6.pdf-321-MRPL55
Caption: Click here for additional data file

Genes (38): KCTD3, RPP25L, NEK10, CYB5A, LMAN1, MED17, TMEM167A, CD4, C6orf89, DUSP3, FOXN3, GPBAR1, SLC9D1, TBC1D9B, ZNF100, CYTH3, PPIC, FRYL, SLC60A2, GFRA4, SLC9A5, MXRA7, ECM2, TMEM161B, HOXD9, CD55, ZBTB16, ACOT11, KDM3A, PITX3, SUFU, ULBP2, SPRY2, KCTD16, SEC61A2, TEF, MT-CYB, FUBP3
Column: cddis2013211x6.pdf-322-THC2655140
Caption: Click here for additional data file

Genes (44): TTC39C, ZMYM5, LMX1A, BACH1, CACNB3, ENY2, FBXO31, ABCA3, ANGEL2, B2M, SPRY1, ANKRD13C, BBS1, APBA2, BSDC1, DERL1, CCZ1B, SSR3, MYL6B, NINJ1, TMEM185A, HDAC5, VAT1, HHAT, FBXO33, NICN1, AAR2, CCL28, MAP2K6, PAEP, LMTK3, SON, METTL5, KIF1C, PI4K2A, SCRT2, QRICH1, SDF2, FKBP4, AGO4, EIF4EBP2, TOMM20L, MYPN, MMP3
Column: cddis2013211x6.pdf-323-AI240896
Caption: Click here for additional data file

Genes (45): TTF2, DENND5A, PRR5, ZFYVE27, GGA2, KIF1B, ORC5, PPFIBP1, KGD4, ASXL2, MEST, LYNX1, MTA3, OR3A3, GRHPR, C6orf62, MBTPS1, WIPI2, GATD3, BBS4, KRABD3, PCMT1, DDX52, SPIN1, UQCR11, TPGS2, RGP1, ANKH, RTRAF, MTRF1L, CIAO2B, EML4, NDUFS7, ACAA2, MRPS21, WIPI1, PLK2, SYT11, PIGF, FBXO25, PPIA, CLP1, FTH1, PHPT1, ZNF223
Column: cddis2013211x6.pdf-324-SPIRE1
Caption: Click here for additional data file

Genes (45): LCE1C, DCBLD2, CHPF, RAB5B, TTC39B, CD3E, RPS12, WDFY3, PRDX4, LSM3, AGAP1, ADD1, SLC46A1, DUX4, ABCA5, DLC1, GIPR, APOBEC3D, SLC2A4RG, DHX35, RBM38, NTN3, ALG8, SLC75A1, ANKRD36B, AHCYL1, CLK3, MAEA, ACTB, CLTA, C21orf91, TFEB, UBE3B, PLEKHM1, ANXA2, SH3GLB1, TCEA2, SNX19, FKBP2, CNOT7, IDS, UBC, DDIT3, HOMER3, PPP2R2A
Column: cddis2013211x6.pdf-325-ABL2
Caption: Click here for additional data file

Genes (39): KRT85, TCEA3, ZNF333, SUPT3H, FSD1, ZNF418, BMS1, THAP10, IQSEC2, BTN2A1, RMP64, BCAS3, PCCB, THBS1, TPST2, AGRN, PTP4A1, TBL1X, CHRNE, PPFIA1, CALN1, FBXO11, GYS1, IL17RE, SLC30A7, CDKN2A, MMP16, MAN2B1, EIF6, SMCO4, CASP3, MT2A, GALNT10, ASPA, BLOC1S4, AK2, CBY1, ADAMTS10, RAB5C
Column: cddis2013211x6.pdf-326-ASGR1
Caption: Click here for additional data file

Genes (37): MT1X, DAB2IP, ARHGEF17, F8A1, VAC14, ZER1, SPN, NUTF2, P2RY2, WBP2, ARHGEF5, CASC3, ALOX12B, MCL1, PUS7, UBOX5, POLD4, MAFG, ASPA, FOXQ1, PARP3, CREBBP, SLC38A1, MYH14, DUSP16, FUT2, NAMPT, FAM161B, SPIN1, ZFYVE19, TAAR5, TMA7, FHIT, ITM2C, APPL1, MYCN, PUM1
Column: cddis2013211x6.pdf-327-NLF1
Caption: Click here for additional data file

Genes (42): MPG, SMIM29, ADORA1, CCNH, TPM3, UAP1L1, GTF3C3, SPATA20, SDHB, GNAI2, SMURF1, USP37, PTPRU, TOB1, KRT7, THRAP3, GFER, PACS1, GPR142, LAMC2, IGF2R, BCAS3, HERPUD2, BCL2L1, TNF, CISH, PLXNA1, ADAMTS1, RNF216, ERGIC1, TRPV4, GRB7, RALY, PLOD2, TESC, CSNK1G2, XPOT, LAPTM4A, MIER1, GNA12, ATF7IP, SORD
Column: cddis2013211x6.pdf-328-NUCKS1
Caption: Click here for additional data file

Genes (36): KIAA0930, ADCY7, MT1H, SKIC8, RETSAT, FADS2, PPP1R3D, DPY19L1, RALA, SLC60A2, NRP1, CAMKK2, ASPSCR1, MT1X, FCRLB, RPL26L1, IDH3B, GTPBP3, HSPA1A, BRF2, STK16, DOCK5, KLHL21, RPL21, TRAPPC14, ELP3, CHD6, FHIP2B, HMBOX1, NCLN, CBR4, SWI5, F3, KCNMB3, PPP1R8, UPK2
Column: cddis2013211x6.pdf-329-PRKACA
Caption: Click here for additional data file

Genes (43): APBB2, SELENOH, ZRSR2, TIGD6, IL27RA, IGSF8, KLHL12, UNC13B, PIAS3, MTCH2, THTPA, CLIP4, MGLL, MEX3D, SUPT4H1, NCOA3, PKNOX1, AR, ESYT2, TFG, TCF4, TBXT, DLGAP3, SNCB, COX19, EBP, ZZEF1, HIP1, SEH1L, TBC1D10B, LTBP4, ZKSCAN1, LTO1, KCNT1, A2ML1, LTB4R, RPS27, SLC2A3, RANBP17, C1QTNF1, TADA3, HEG1, C11orf16
Column: cddis2013211x6.pdf-330-THC2744687
Caption: Click here for additional data file

Genes (38): EVL, CTPS1, SLC29A4, RABGEF1, TRIM4, GFOD2, SLC22A23, LRRC8A, DCAF5, ELMO2, CD47, THAP3, TMEM242, MED6, PIGY, CYP1A1, MRPS12, PIGQ, SS18L1, CPT1A, ASXL2, RAC1, KCNK7, PUS7, BMAL1, IQCB1, RANBP9, HNRNPH1, BCORL1, WBP1L, LARGE2, HMGCR, GXYLT1, SPA17, BICRAL, STRADA, MRPL35, C17orf75
Column: cddis2013211x6.pdf-331-KLK3
Caption: Click here for additional data file

Genes (31): PCNX3, STPG1, ITGAM, IRF2BP2, SIAH1, MAFK, PLAAT5, SOCS1, NACA2, IGDCC3, SLC26A1, BLVRA, AUTS2, PSMD5, FUBP3, NUDT4, FAR1, RAB1B, C20orf96, DENND4A, SRRM2, SRRM1, SEL1L, LYSMD1, MAPRE2, FZD1, GOLM2, TNFSF13B, KIFAP3, TNFRSF14, SNX25
Column: cddis2013211x6.pdf-332-ZNRF2
Caption: Click here for additional data file

Genes (46): STX18, ZC3HAV1L, HOXA7, TFF3, NPL, MBD5, SOCS6, TUBB3, VTI1A, THBS3, DBT, TMEM68, EPHX1, GGTLC2, CTC1, MCL1, SUMO2, HACD4, ZBTB2, MYC, GPI, RBL2, ITGB8, SNAI2, CNST, RPP30, PIGH, ALG9, UNC5A, HEXA, SP140, CALM2, LDB1, LPAR6, HOXD3, RPS6KA1, AFF4, NUDT4, TBC1D9, FAM120A, KRT38, PLPP5, ISCA1, SIL1, KLHL27, RASL12
Column: cddis2013211x6.pdf-333-LOC90113
Caption: Click here for additional data file

Genes (41): SEMA6A, POLB, NR2C1, KMT2E, JDP2, SMAD6, HDAC4, BOLA2, CEP15, CEMP1, NDUFA1, CASP8, RMND5A, DYRK3, NFAT5, SMPDL3A, AKAP12, DEPDC4, SLC6A6, OLFM1, SFTPB, PPP2CA, CDKL1, PKN2, BAZ2B, RTN4RL1, ZFYVE28, FMO1, GLIS3, WDR36, BCAP31, UCMA, SLC25A32, CYLD, RHO, SLC17A5, ADRB2, CISD2, CSNK1A1, EIF3E, PDCL3
Column: cddis2013211x6.pdf-334-A_24_P144625
Caption: Click here for additional data file

Genes (42): KLHL42, CFH, ZHX3, PTGES3, KHDC4, GAST, OSBPL3, DGAT2, C19orf12, GNL2, SGPL1, COX5A, TRIT1, SLC39A13, TIGD1, CYRIA, BPHL, SPAG16, CIMAP3, PCYT2, LYPLA1, RARS1, TMEM222, PPIL3, AXIN2, NUDT16L1, DCT, WDR75, MTHFS, MACO1, CSDE1, ATP5MF, DNAAF11, VCF1, STARD10, MTRF1L, AGO3, SIRPB1, TATDN3, VTN, S100PBP, FOXL1
Column: cddis2013211x6.pdf-335-COL27A1
Caption: Click here for additional data file

Genes (47): FOLR2, FRMD1, UBC, ANXA2, RPS9, AMACR, COPS8, TRIM52, KCNJ2, CMTM3, COX6A2, NUCKS1, LRPAP1, MRPL34, ITIH4, ACAD8, ABHD17A, SDS, NPM1, FAHD1, UBE2K, RABIF, HDAC4, LZIC, CCDC25, SUPT7L, UNC50, ZNF143, TOMM7, MICOS10, GABARAP, CPNE3, ARFGAP3, NAIF1, PSMA3, COX7C, HOXC6, FBXW5, POLR2B, TXNL4A, CHURC1, AKIRIN1, MKKS, USP39, NDUFB10, SPRED1, ATN1
Column: cddis2013211x6.pdf-336-MDM2
Caption: Click here for additional data file

Genes (46): CBFA2T2, SCGB3A1, PLCB2, IFFO1, RIPK2, OLFML2B, CEACAM20, YIPF2, FOXO3, ELN, SNX12, C8orf33, ATMIN, ZNF552, ADGRB1, POU5F1, GOSR2, PLAAT5, MMP17, ANK2, ETS2, TBCD, CPA4, GALNT10, CYP20A1, C11orf42, R3HDM2, RASSF8, TRIM10, HMGN1, EIF2S3, HNRNPA3, UPF3A, SOX4, KIAA0586, RNF41, CMTM7, OR6K2, ECHDC2, TBC1D9B, SYT3, PLPP7, ZBTB20, DLGAP4, OXCT2, CNPPD1
Column: cddis2013211x6.pdf-337-MT1L
Caption: Click here for additional data file

Genes (39): MAP4K2, ZNF175, DNAJB1, HYPK, RPS23, CUL4A, DDX42, RBP7, ETS2, CEP250, PRMT6, CD244, ELOVL4, SFT2D3, KRTAP8-1, UIMC1, UCN3, SLC25A33, RBPJ, COL18A1, MAFB, CASP9, DCAF10, OCIAD2, DGKI, IKBIP, MAP6D1, CASKIN2, SLIRP, C1QTNF5, ING3, ZNF579, UTP14A, ADI1, NUDT11, TMTC2, RNF166, CPAMD8, ZNF93
Column: cddis2013211x6.pdf-338-PLCB1
Caption: Click here for additional data file

Genes (41): CHST2, MUC2, ADPRM, NNAT, METTL9, ABHD16A, P2RY4, GPX5, MET, ATP6V0C, ZFP41, LURAP1, SOCS5, RTN3, HGS, NR4A1, TPMT, RAD51B, ARID3A, PEX6, KRT14, FAM90A10, GALR3, JAGN1, RABL3, GZF1, IQGAP3, ZFP69B, LARS1, C19orf44, RABL2A, TBL1Y, ARL5B, CCNK, MPND, VCF2, TCF25, NUCKS1, TLCD5, VMP1, CREBBP
Column: cddis2013211x6.pdf-339-FOXP1
Caption: Click here for additional data file

Genes (42): ALOX5AP, SLC25A40, TMEM260, CASP10, GPR135, PIGQ, ANKDD1A, SH3GL1, PPIA, MAPK8IP1, ASB6, HOXB2, NIP7, COP1, ELAC2, VCP, LRRC42, DOCK10, MORC2, DSTYK, TMEM170A, RPL12, FHL1, PKNOX1, DKK3, MRPL35, H3C4, EFCAB14, LRRC45, SLC16A7, DHTKD1, C12orf57, NSF, KIRREL3, ARHGEF18, MRRF, ZNF467, ZNF618, EEIG2, BUB3, PRXL2C, HNF1A
Column: cddis2013211x6.pdf-340-CA429641
Caption: Click here for additional data file

Genes (36): KDSR, SPRING1, MPND, CLPTM1L, VDR, DOCK2, SLC31A1, NFIL3, RAP2C, TESK2, RELL1, KIR2DL4, PBX1, VPS54, SNAP29, ANKRD35, ZNF525, GALNT11, SMIM19, RALBP1, CALHM2, PPIH, TBC1D1, ARHGDIA, ZDHHC1, PPP2R5A, YIPF3, ZDHHC16, NEUROD2, CAP1, LRRC28, PMVK, MEDAG, GPD2, PIM2, SPATA13
Column: cddis2013211x6.pdf-341-PPIA
Caption: Click here for additional data file

Genes (46): MOGAT3, GJA1, BRAP, CLCNKB, ZNF462, LRRC37B, COPS4, SLC25A23, SLF2, KLF16, CD34, BAZ1A, DENND4C, IAH1, CFDP1, NOSIP, ZC3H7A, SLC17A7, BTF3, TPCN1, SMARCAL1, PFDN5, KLF8, RGS2, KLHL5, TAF4, UBE2D3, SFT2D2, AGPAT3, CSPP1, PLB1, HMGN1, PCID2, HRCT1, ADNP2, BAG2, HSD17B10, DRG2, DOLPP1, IL1RAP, OPRK1, ADPRHL1, MAP3K10, CNGB1, ABRAXAS1, AQP5
Column: cddis2013211x6.pdf-342-MAPK7
Caption: Click here for additional data file

Paper: PMC3702285 (part 5 of 6)
